Paper: PMC4746590
Source: Rummagene, which extracts columns of genes from supplementary tables. Genes are given as human symbols even where the study used another organism, and not in the table's order.

Column: srep20707-s2.xls-Sheet1-Unnamed_1
Caption: Supplementary Dataset 1
Genes (224): ACO1, ACVR1B, ADNP, AJUBA, AKT1, ALK, ALKBH6, ALPK2, ANK3, APC, ARHGAP35, ARID1A, ARID5B, ASXL1, ATM, AXIN2, AZGP1, B2M, BAP1, BCLAF1, BCOR, BRAF, BRCA1, C3orf70, CAP2, CARD11, CASP8, CBFB, CCDC120, CCDC6, CCND1, CD1D, CD70, CD79B, CDC27, CDH1, CDK12, CDK4, CDKN1A, CDKN1B, CDKN2A, CEBPA, CHD4, CHD8, COL5A1, CREBBP, CTCF, CTNNB1, CUL4B, CUX1, DDX3X, DDX5, DIAPH1, DIS3, DNER, DNMT3A, EGFR, EIF2S2, ELF3, ELOC, EP300, EPHA2, ERBB2, ERBB3, ERCC2, EZH2, EZR, FAT1, FBXW7, FGFR2, FGFR3, FLG, FLT3, FOXA1, FOXQ1, FRMD7, GATA3, GNA13, GNPTAB, GOT1, GUSB, H1-4, H3C2, HLA-A, HLA-B, HRAS, IDH1, IDH2, IL7R, ING1, INPPL1, INTS12, IPO7, IRF4, ITPKB, KDM5C, KDM6A, KEAP1, KEL, KIT, KLHL8, KMT2A, KMT2C, KMT2D, KRAS, LCTL, MAP2K1, MAP2K4, MAP3K1, MAP4K3, MED12, MED23, MET, MGA, MICAL2, MORC4, MPO, MTOR, MUC17, MXRA5, MYB, MYCN, MYD88, MYOCD, NBPF1, NCOR1, NF1, NFE2L2, NOTCH1, NPM1, NRAS, NSD1, NTN4, NUP210L, OR4A16, OR52N1, OTUD7A, PBRM1, PCBP1, PDSS2, PHF6, PIK3CA, PIK3R1, POLE, POU2AF1, POU2F2, PPM1D, PPP2R1A, PPP6C, PRDM1, PTEN, PTPN11, QKI, RAB40A, RAC1, RAD21, RASA1, RB1, RBM10, RHEB, RHOA, RIT1, RPL5, RPS15, RPS2, RSBN1L, RUNX1, RXRA, SACS, SELP, SETD2, SF3B1, SGK1, SIRT4, SLC1A3, SLC26A3, SLC44A3, SLC4A5, SMAD2, SMAD4, SMARCA4, SMARCB1, SMC1A, SMC3, SNX25, SOS1, SOX17, SPEN, SPOP, SRSF2, STAG2, STK11, STX2, TAP1, TBC1D12, TBL1XR1, TBX3, TCF7L2, TCP11L2, TENT4B, TENT5C, TET2, TGFBR2, TNF, TNFRSF14, TP53, TPX2, TRAF3, TRIM23, TSC1, TTLL9, TXNDC8, U2AF1, VHL, WASF3, WHR1, WT1, XIRP2, XPO1, ZFHX3, ZNF471, ZNF620, ZNF750, ZRANB3
